Paper: PMC11679660
Gene lists read by software from the paper's tables and supplementary files (Rummagene). Names were converted to human gene symbols, whatever the organism studied; row order is not kept.

Column: microorganisms-12-02435.nxml-Table_4-CPG
Genes (10): CNTN5, LRP1B, PCDH11X, FN1, SERPINA1, RYR2, CD70, RUNX1T1, TRPM3, RUNX1

Column: microorganisms-12-02435.nxml-Table_3-CPG
Genes (14): ADCY8, RYR2, SERPINA1, LRP1B, EPHA5, RUNX1, RUNX1T1, FN1, SDK1, TRPM3, CNTN5, CD70, ACSM2A, PCDH11X
